Paper: PMC3707876
Gene lists read by software from the paper's tables and supplementary files (Rummagene). Names were converted to human gene symbols, whatever the organism studied; row order is not kept.

Column: pone.0068601.s003.xlsx-Table_S2-Unnamed_2
Caption: and down-regulated genes. A full list of differentially expressed probes can be found in **Tables S2**  Probes with lower expression after GATA1 knockdown in Meg-01 cells.(XLSX)  Click here for additional data file
Genes (874): AARS1, ABCC4, ABCG2, ABHD2, ABHD5, ABI3BP, ACAA2, ACAP1, ACCS, ACER3, ACP3, ACYP2, ADAM28, ADAM9, ADAMTS1, ADAMTS3, ADAMTS9, ADCY6, ADGRG1, AFDN, AGO1, AGPAT3, AGPAT4, AHCYL1, AHSP, AIG1, AK8, AKAP13, ALDH7A1, AMMECR1, ANKRD10, ANKRD29, ANKRD6, ANO6, ANXA3, ANXA5, AP4S1, APLN, APOC1, APOL3, APP, AQP7, ARAP2, ARCN1, ARF1, ARFGEF3, ARG1, ARG2, ARHGAP30, ARHGAP42, ARHGEF12, ARHGEF18, ARIH1, ARL6IP1, ARV1, ASAP2, ASB7, ASPH, ASPM, ASS1, ATF6, ATP13A4, ATP1B1, ATP2B4, ATP5PB, ATP5PO, ATP6AP1, ATP7B, ATP8A1, ATXN1, AVEN, B3GALT4, B4GALT6, BACE2, BACH1, BEND6, BEND7, BICD1, BLTP1, BMP1, BMPR2, BNC2, BOD1L1, BRD10, BRWD1, BST2, BTK, C11orf21, C19orf33, C2CD2, CABLES2, CACNA2D1, CACNA2D3, CACNA2D4, CADPS2, CALB2, CALN1, CAMK4, CAPN2, CAPRIN2, CAPZB, CARMIL2, CASKIN2, CASP10, CASP3, CATSPER1, CBFA2T3, CBLB, CBLN2, CBS, CBX4, CCDC174, CCS, CD164, CD33, CD34, CD48, CD52, CD82, CD84, CDC42BPA, CDC42EP1, CDH1, CDKL1, CEBPB, CECR2, CEMIP2, CENATAC, CEP68, CEP78, CEP97, CFAP298, CFLAR, CHAF1B, CHD2, CHST7, CKB, CLC, CLDN10, CLIP1, CLOCK, CLU, CMTM5, CNR1, COA1, COG2, COL23A1, COMMD10, COMMD6, COPA, COPB1, COQ9, COX6B2, COX7A2L, CPEB2, CPEB3, CPO, CRACD, CRIP1, CRYM, CSF1, CSRP1, CT45A1, CT55, CTSW, CTTNBP2, CXADR, CYFIP2, CYYR1, DAAM1, DAZ4, DAZL, DCAKD, DCK, DDHD1, DDIT4, DDX3X, DDX59, DDX6, DENND4A, DERA, DGKE, DHDDS, DHDH, DHRS3, DIAPH3, DISP1, DLG3, DLX3, DMTF1, DNAJB9, DNAJC28, DOCK10, DOCK7, DOK1, DONSON, DSTN, DSTYK, DUSP8, DYNC1LI2, DYNLRB1, DYRK1A, ECH1, ECI1, EDEM1, EFHD2, EFNA5, EGLN1, EHBP1, EHD2, EIF4E3, ELK3, ELL2, ELOVL7, EML1, EML2, EMSY, ENO2, ENO3, ENOX2, ENPP5, ENTPD5, ENTREP1, EP300, EPB41, EPB41L4A, EPHA5, EPHB1, EPHX2, EPM2A, EPOR, ERC1, ERG, ERP27, ESAM, ETS2, ETV1, ETV4, EVA1C, FAM111B, FAM13A, FAM171B, FAN1, FAT4, FAXDC2, FBXL13, FBXL16, FBXO11, FBXW2, FCER1A, FCHO1, FGD6, FGF12, FGF2, FHL2, FIGNL1, FLACC1, FMN1, FMO5, FOXA2, FRAS1, FREM1, FRMD6, FUT1, FXYD5, GABARAPL2, GABRA1, GAD1, GAGE7, GALNT10, GART, GATA1, GATA2, GATD3, GCC2, GET1, GIMAP1, GJC1, GK, GKAP1, GLB1L, GLRB, GNA11, GNA14, GNAI1, GNAQ, GNAT2, GNG2, GNL3L, GNS, GOLGA1, GOLGA8A, GPSM3, GPX7, GRTP1, GSE1, GSKIP, GSTM4, GUSB, HACD2, HACE1, HAVCR2, HBE1, HDAC7, HDAC8, HEBP1, HERC3, HES1, HGD, HIPK1, HIVEP3, HLTF, HMGN1, HNRNPA0, HNRNPAB, HOOK1, HOXB3, HOXB5, HP1BP3, HSD17B4, HSD17B8, HSH2D, HSPA1A, HSPA6, HYAL3, ICAM1, ICAM3, IDNK, IDS, IER5, IFFO1, IFI27, IFI30, IFNAR1, IFNAR2, IGFL2, IGSF10, IGSF3, IKZF1, IKZF2, IL10RA, IL15RA, IL16, IL1A, IL1B, IL1RAP, IL23A, IL23R, IL25, IL2RG, IL6ST, IL7, ILKAP, INPP1, IRF5, IRF7, ISL1, ITGA2, ITGA2B, ITGA9, ITGAM, ITGB7, ITPRID2, ITSN2, JADE1, JAK3, JAM2, JDP2, KAZALD1, KBTBD6, KCNK1, KCNK6, KDR, KIAA0040, KIF1A, KIT, KLF10, KLF3, KLF7, KLKB1, KMT2A, KMT2E, KNL1, KRT18, LAMA3, LAMP3, LAPTM5, LCA5, LCE3E, LCE5A, LCMT1, LCN2, LEF1, LIMK2, LMCD1, LMO2, LMO3, LNX2, LOXL1, LOXL2, LOXL3, LPXN, LRRFIP2, LRRN2, LSS, LTB4R, LTBP1, LTC4S, LTN1, LURAP1L, LY96, LYST, MAFF, MAGEA1, MAGEA12, MAGEC2, MAGED1, MAL, MAL2, MAN1A2, MANSC1, MAP2K1, MAP3K7CL, MAP3K8, MAP4K5, MAP7, MAPDA, MARK1, MBNL2, MBOAT2, MBTD1, MCM3AP, MCTP2, MDGA1, ME3, MECOM, MED1, MED23, MEF2C, MEX3C, MGA, MGLL, MGST2, MIA3, MIER2, MIS18A, MOB1A, MOB3C, MORC3, MPIG6B, MPRIP, MRPL16, MRPL37, MRPL39, MS4A2, MS4A3, MSANTD2, MT-CO1, MTHFD1L, MTHFR, MYO1F, MYO1G, N4BP2, NAA16, NAB1, NBPF12, NCBP3, NDOR1, NDRG2, NDUFAF6, NEB, NECTIN2, NEDD4L, NEFH, NEK7, NET1, NFAT5, NFE2, NFE2L3, NFIA, NFIB, NGLY1, NHEJ1, NHSL3, NIBAN1, NIPAL2, NKX3-2, NLGN1, NLRC3, NLRP1, NOL4L, NOL8, NPR3, NQO2, NR3C1, NRDE2, NRIP3, NRP2, NSMCE1, NTN1, NTRK1, NUFIP1, NUP210, NUP98, NYNRIN, OCLN, OGA, OLFM1, OPA1, OSER1, P2RY1, PABPC1L, PAQR9, PARP4, PAXBP1, PCNT, PCNX2, PCSK1, PDE2A, PDE3A, PDE4DIP, PDE5A, PDE7A, PDE8B, PDGFC, PDGFD, PDLIM1, PDPK1, PEX12, PFKL, PFN2, PGBD2, PGLS, PGM3, PHACTR4, PHGDH, PHLDB2, PIGP, PIK3C2B, PIP5K1A, PIP5K1B, PITPNM2, PKIA, PKNOX1, PLAAT3, PLCB2, PLCH1, PLCL2, PLEKHA2, PLEKHG1, PLK3, PLOD2, PLSCR4, PM20D2, POF1B, POFUT2, POLD3, POU4F1, PPARA, PPFIBP1, PPIC, PPM1H, PPP1R13B, PPP1R15B, PPP6R2, PRAF2, PRDM6, PRG2, PRICKLE1, PRKG2, PRMT2, PRNP, PRSS16, PRSS23, PRXL2A, PSAP, PSIP1, PTGR1, PTH2R, PTPN1, PTPN22, PTPRA, PTPRC, PTPRG, PTTG1IP, PWP2, PYCARD, PYROXD2, QPCT, RAB11A, RAB31, RAB32, RAB37, RAB38, RAB3B, RAB6B, RAD52, RAI2, RAMP1, RAPGEF2, RARA, RASEF, RASGRP3, RASIP1, RASL10A, RBIS, RBKS, RBMX, RBP4, RBPMS2, RCOR3, RECK, RFX3, RGMB, RGS17, RHCE, RHD, RHOF, RIC3, RIF1, RILP, RIPOR2, RIPOR3, RMDN1, RMDN2, RNF19B, ROPN1L, ROR1, RORA, RPL11, RPL21, RPL23A, RPS3A, RPS6KA3, RRP1B, RTF1, RTF2, RUNX1, RUNX2, RYBP, S100A2, S100A4, S100A6, S100P, SAFB2, SATB1, SAXO6, SCD5, SCN9A, SCPEP1, SDCBP, SDCCAG8, SDR42E1, SEC22B, SEC23A, SEC24D, SEMA3C, SEMA4D, SENP7, SERBP1, SERINC3, SERP2, SERPINB1, SERPINB2, SERPINB3, SERPINB4, SERPINB6, SETD4, SGPP1, SH2D2A, SH3BGRL, SH3BGRL2, SH3RF1, SHISA4, SHMT2, SHOX2, SHROOM3, SIGIRR, SIGLEC8, SIRAL2, SIX4, SLA2, SLAMF9, SLC22A23, SLC22A3, SLC26A2, SLC26A7, SLC27A6, SLC2A11, SLC2A8, SLC30A7, SLC40A1, SLC44A1, SLC44A2, SLC4A1, SLC7A11, SLPI, SMARCC2, SMIM11, SMN1, SMURF2, SMYD3, SNAP91, SNRPB2, SNX10, SNX24, SNX7, SON, SOX13, SOX21, SPANXA1, SPANXD, SPARC, SPATA20, SPTBN1, SRGAP2, SRSF10, SSBP3, SSR1, SSX2IP, ST6GALNAC3, ST6GALNAC5, ST8SIA6, STAB1, STARD8, STAT2, STAT4, STOX1, STRADB, STX16, STX3, SUCNR1, SUGP2, SULF1, SULT1A1, SULT1A2, SULT1A4, SULT1B1, SUMO3, SUN2, SWT1, SYNC, SYNE3, SYNJ1, SYT15, SYTL5, TAFA2, TAMALIN, TANC1, TAS2R20, TAS2R5, TBC1D10A, TBC1D10C, TBC1D32, TCF7, TCP10L, TEK, TENT5C, TES, TEX10, TGM2, THOC2, TICAM1, TIGD7, TIMP3, TM6SF1, TMC5, TMC6, TMC8, TMEM127, TMEM217, TMEM25, TMEM9, TMOD1, TMPRSS13, TNFRSF25, TNFSF10, TNS1, TNXB, TP53BP2, TP53INP2, TP63, TPBG, TPCN1, TPM1, TPM3, TPR, TPSAB1, TPTE, TRDMT1, TRIM10, TRIM4, TRIM59, TRIM63, TRIM69, TRIO, TRIOBP, TRPC6, TSPAN32, TTC13, TTC17, TTC3, TTC39B, TTC7B, TUBA4A, TUBA8, TUBAL3, TUG1, TXNIP, U2AF1, UBA7, UBE2F, UBE2G2, UHRF2, UNC5B, UVSSA, VAMP5, VANGL1, VAPA, VCY, VEGFA, VEGFC, VN1R1, VPS13D, VPS26C, VPS28, VPS41, WDR26, WDR33, WDR4, WIPF2, WNT11, WNT7A, WWOX, XIRP2, XPO6, YBX1, YBX3, YES1, YPEL3, YPEL4, YTHDF2, ZBED4, ZBTB11, ZBTB20, ZBTB21, ZBTB46, ZC3HAV1, ZEB1, ZIK1, ZKSCAN1, ZMAT3, ZMYM6, ZNF100, ZNF135, ZNF219, ZNF224, ZNF285, ZNF317, ZNF345, ZNF354A, ZNF37A, ZNF415, ZNF451, ZNF609, ZNF615, ZNF674, ZNF678, ZNF704, ZNF718, ZNF84, ZNF93, ZSCAN20, ZSCAN9

Column: pone.0068601.s007.xlsx-Table_S6-Unnamed_2
Caption: GATA1 knockdown clones. The cross-referencing produced a list of 317 common genes (Figure 4E **Table S6**)  Overlapping genes between ChIP-on-Chip and gene expression microarray.(XLSX)  Click here for additional data file
Genes (282): AADAT, AARS1, ABCA1, ACCS, ACSL1, ACTN3, ACYP2, ADCY1, ADCY6, ADCYAP1, ADORA2A, ADORA3, AKT1S1, ALDH1B1, ALOX5AP, ALS2, AMOTL1, ANXA5, APLN, ARAP2, ARCN1, ARFGEF3, ARHGAP12, ARHGAP30, ARV1, ASAP2, ASCC3, ATP13A4, ATP2C1, ATXN1, B9D1, BEND6, BMF, BMPR2, BOD1L1, BTK, C3AR1, C6orf141, CABLES1, CBLN2, CBS, CCDC174, CCNB3, CCND1, CDC42BPA, CDH1, CDHR1, CELF2, CENPE, CFAP298, CFLAR, CHST7, CIITA, CORO2A, COX7A2L, CPAP, CRIM1, CRIP1, CRLF3, CRYZ, CTR9, DCLRE1A, DDC, DDIT4, DDX1, DDX3X, DDX6, DENND2C, DEPP1, DERA, DIAPH2, DIAPH3, DIP2C, DLG3, DMXL2, DOCK5, DPP10, EDNRB, EGLN1, EPB41L3, EPB41L4A, EPHA5, ERAL1, ERG, ESAM, EVI2A, FAM241B, FBXL16, FRMD4A, GABRA2, GABRA5, GATA1, GATA2, GBA3, GCNA, GCNT1, GJC1, GNA11, GNA14, GNAL, GNB4, GPC4, GPR135, GPR65, GPR85, GSE1, GSPT2, GSTA4, GSTP1, GUCY1B1, HAPLN4, HEBP1, HMGN5, HNRNPL, HOXC9, HSD17B1, HSD17B4, IDNK, IER5, IGF2R, IGFBP5, IGSF10, IL25, IL2RA, IL2RG, IL6, INPP1, IRF6, ISL1, ITGAM, ITGB5, ITPRID2, KDR, KIAA0408, KLF7, KLKB1, KMT2E, KRT71, LAMB1, LCA5, LCE5A, LCN2, LGSN, LHFPL6, LMBR1, LMBRD2, LNX2, LONRF3, LTB4R, LYZ, MAGED1, MAGEF1, MAGI1, MAL, MAP4, MAPK1, MAPK6, MARCKS, MBNL3, MCTP2, MDGA1, MIPOL1, MORC4, MPHOSPH6, MRPL19, MRPL37, MSL3, MYCN, NAP1L3, NCF2, NEIL1, NFE2, NHLRC2, NHSL3, NKD2, NLRC3, NLRP11, NPR3, NRP2, OGFOD1, OSBPL3, OSER1, P2RY1, P2RY14, PAK2, PAQR5, PAQR9, PARD3, PBDC1, PCDHB5, PCYOX1, PCYT1B, PDE3A, PDK4, PIP5K1A, PON2, PPP1CC, PPP1R16A, PPP2R3B, PPP2R5A, PRG2, PROCR, PWWP3B, PXK, PYCR3, PYROXD2, RAB11A, RAB20, RBP4, RBPMS2, RECK, RGS17, RILP, RPS3A, RYBP, SAFB2, SAMSN1, SCML2, SDR42E1, SDSL, SEC16B, SEMA4C, SH3BP4, SHTN1, SIRT4, SLAMF9, SLC24A3, SLC25A23, SLC2A4, SLC2A8, SLC33A2, SLC35F6, SLC7A8, SLCO5A1, SLITRK5, SNAP91, SNURF, SORL1, SPRY4, SPTBN1, STK26, SULF1, SUPT20H, SYNE3, TAFA2, TBC1D10A, TBX15, TCAP, TCF7, TEC, TEK, TENT5A, TGFB3, THBS1, THTPA, TIGAR, TMEFF1, TMEM127, TMOD1, TNFRSF1A, TNXB, TOR3A, TPM3, TPR, TRAF3IP3, TRIM29, TRMT61A, TRPC6, TSPYL1, TTC13, TTK, TUBAL3, UNC5B, VPS26C, WDFY2, ZBTB11, ZBTB16, ZBTB20, ZEB1, ZFP28, ZFP42, ZNF219

Column: pone.0068601.nxml--Name; pone.0068601.pdf-1-Overlapping
Caption: analysis to be associated with either regulation of cell death, cell cycle, or proliferation (**Table 1**)  Overlapping genes associated with cell-cycle, apoptosis, or proliferationRBP4KDRPDE3ATCF8MALDLG3TEKMAGED1CFLARBTKTPRBMPR2CDH1ANXA5RPS3AAARSMAPK1TTKMST4PPP2R3BTHBS1CENPEDCLRE1ADIAPH2CENPJIGF2RPPP1CCCCNB3AKT1S1ADORA2APARD3CABLES1LAMB1ACTN3BMFIGFBP5IL6TGFB3ZBTB16CCND1GSTP1IRF6IL2RΑEDNRBMYCN
Genes (44): AARS1, ACTN3, ADORA2A, AKT1S1, ANXA5, BMF, BMPR2, BTK, CABLES1, CCNB3, CCND1, CDH1, CENPE, CFLAR, CPAP, DCLRE1A, DIAPH2, DLG3, EDNRB, GSTP1, IGF2R, IGFBP5, IL6, IRF6, KDR, LAMB1, MAGED1, MAL, MAPK1, MYCN, PARD3, PDE3A, PPP1CC, PPP2R3B, RBP4, RPS3A, STK26, TEK, TGFB3, THBS1, TPR, TTK, ZBTB16, ZEB1

Column: pone.0068601.s005.xlsx-Table_S4-Unnamed_2
Caption: a large number of the upregulated genes were associated with chromatin assembly and organization (**Tables S4**)  Genes associated with cell division and cell death.(XLSX)  Click here for additional data file
Genes (42): AKAP13, APP, ARHGEF12, ARHGEF18, ASPM, BTK, CABLES2, CASP10, CASP3, CEBPB, CFLAR, FGF2, HIPK1, IL1A, IL1B, KLF10, LYST, MAGED1, MAL, NET1, NLRP1, PDGFC, PDGFD, PPP1R13B, PYCARD, RPL11, RPS3A, S100A6, SERINC3, SH3RF1, TGM2, TICAM1, TIMP3, TNFRSF25, TNFSF10, TP53BP2, TP63, TRIO, VEGFA, VEGFC, WWOX, ZMAT3

Column: pone.0068601.s004.xlsx-Table_S3-Unnamed_2
Caption: A full list of differentially expressed probes can be found in Tables S2 and **S3**  Probes with higher expression after GATA1 knockdown in Meg-01 cells.(XLSX)  Click here for additional data file
Genes (1025): A2M, AADAT, AASDHPPT, ABCA1, ABCA5, ABCB10, ABR, ACACA, ACADL, ACAT1, ACO1, ACOT4, ACP5, ACSL1, ACTL8, ACTN2, ACTN3, ACTR3B, ADAMTS6, ADAMTSL3, ADCY1, ADCY2, ADCYAP1, ADD2, ADD3, ADGRG5, ADK, ADORA2A, ADORA3, ADPRHL1, ADRA2C, AFDN, AFF4, AGAP2, AGGF1, AGO2, AHRR, AIF1, AKR1C1, AKT1S1, AKT3, ALDH1B1, ALG10, ALG10B, ALKAL1, ALOX5AP, ALS2, ALYREF, AMOTL1, AMOTL2, ANK2, ANKFN1, ANKRD27, ANO3, ANO4, ANO5, ANO7, ANTXR2, ANXA6, ANXA7, AP1S1, APLP2, APPL1, ARF3, ARHGAP12, ARHGAP25, ARHGAP32, ARHGAP33, ARHGAP6, ARHGDIA, ARHGDIG, ARHGEF15, ARHGEF39, ARHGEF4, ARID5B, ARL15, ARMC12, ASAP1, ASB9, ASCC3, ASGR1, ASIC1, ATF7IP2, ATP11C, ATP23, ATP2B1, ATP2C1, ATP8A2, ATP8B1, ATP8B3, ATP8B4, ATRNL1, B9D1, BAALC, BAAT, BAK1, BAMBI, BCCIP, BCL11A, BEX4, BFAR, BMF, BMP2, BMP2K, BMP7, BNC1, BNIP3, BOLL, BRWD3, BTBD7, BTN2A2, BTNL2, C11orf24, C14orf132, C17orf58, C1orf53, C2orf66, C3AR1, C3orf62, C6orf141, C8orf48, CABLES1, CABYR, CALB1, CARD9, CCDC172, CCDC3, CCDC90B, CCL2, CCL23, CCNB3, CCND1, CCR5, CD80, CD86, CD99, CDC50B, CDH10, CDH7, CDHR1, CDK14, CDKN1C, CDS1, CEBPA, CELF2, CELF4, CENPE, CENPV, CEP126, CEP128, CERS6, CETN2, CETP, CFAP263, CHCHD2, CHML, CHRAC1, CHST15, CIB2, CIITA, CKMT2, CLEC12A, CLEC4D, CLGN, CLMN, CLN3, CMTM3, CMTM6, CNTN3, COBL, COL12A1, COL27A1, COL5A1, COL5A2, COL6A3, COLGALT1, COLGALT2, COLQ, CORO1C, CORO2A, COX7A2, CPA3, CPAP, CPVL, CRB1, CREG1, CRIM1, CRLF3, CROT, CRTC3, CRYBB2, CRYZ, CSAG2, CSF1R, CSTA, CTNNB1, CTNND2, CTPS2, CTR9, CTSC, CTSO, CTSV, CUTC, CUX1, CWC27, CXCL10, CXCL11, CXCL2, CYBB, CYP2S1, CYP3A4, CYP3A7, CYRIB, CYTH3, CYTIP, DACH2, DAPK1, DCAF5, DCBLD2, DCLRE1A, DDC, DDX1, DDX24, DDX3Y, DDX5, DECR2, DENND2C, DEPP1, DGAT2, DGKD, DHCR24, DHRS2, DHRS7, DHX32, DIAPH1, DIAPH2, DIP2C, DISP2, DIXDC1, DLL3, DMRTA1, DMXL2, DNAH8, DNAJC30, DOCK5, DOCK8, DPP10, DRC9, DSC3, DTNA, DUSP16, DUSP19, DYNC1I1, DYNC2LI1, DZANK1, EAF2, ECM1, EDNRB, EFHC2, EFNB1, EFNB2, EGLN3, EGR1, EGR2, EI24, EIF2AK4, EIF4E, ELK1, ELL3, ELOB, EMP2, ENAH, ENC1, EPB41L3, EPB41L4B, EPC1, EPHX1, EPN1, EPS15L1, ERAL1, ERBB4, ERC1, EREG, ERMN, ESR2, EVC, EVC2, EVI2A, EVI2B, EYA1, F13A1, FABP6, FADS2, FAM107B, FAM117B, FAM120AOS, FAM13A, FAM162B, FAM209A, FAM241B, FANCF, FARP2, FASN, FASTKD4, FBLN1, FBN1, FBP2, FBXL2, FBXO22, FBXO25, FCAMR, FECH, FERMT1, FEZ1, FGF18, FGFBP3, FGFR4, FGFRL1, FHOD3, FITM2, FKBP1A, FKBP5, FMNL2, FMO4, FN1, FOXA1, FOXD4, FOXRED1, FRAS1, FRG2, FRMD3, FRMD4A, FTL, FUNDC1, FYB1, FZD3, GABRA2, GABRA5, GABRB3, GALM, GALNS, GALNT18, GALNT5, GAREM1, GBA3, GBP1, GBP4, GBP5, GCNA, GCNT1, GDF6, GDI2, GFM2, GFOD1, GGH, GHR, GIGYF2, GLDC, GLI2, GLIPR1, GLRA3, GLT8D1, GNAL, GNAS, GNB4, GNB5, GNL3, GNPDA1, GNPNAT1, GPC4, GPC6, GPER1, GPR135, GPR65, GPR85, GPSM1, GRAP2, GRB14, GRB2, GRINA, GRK5, GSPT2, GSTA4, GSTP1, GUCY1A1, GUCY1B1, H2AC11, H2AC15, H2BC13, H2BC14, H2BC15, H2BC17, H2BC21, H2BC3, H2BC5, H2BC9, H3-3A, H3C8, HACD3, HAPLN4, HAS3, HAT1, HEATR3, HGF, HGH1, HGS, HIRA, HLA-DMB, HLA-DOA, HLA-DPA1, HLA-DPB1, HLA-DQB1, HLA-DRA, HLA-DRB1, HLA-DRB3, HLA-DRB4, HLA-DRB5, HLA-E, HLF, HMGA1, HMGN5, HNF4G, HNMT, HNRNPA3, HNRNPL, HOMER2, HOOK3, HOXC9, HPGD, HS3ST3B1, HSD17B1, HSPA12A, HTR1F, HTR2C, HYCC1, HYI, IFNB1, IFT57, IGF2BP2, IGF2R, IGFBP5, IL12RB2, IL17RB, IL17RD, IL18RAP, IL1R1, IL21R, IL2RA, IL33R, IL3RA, IL6, ING2, IQCE, IQSEC2, IRF2BP1, IRF6, ITGA5, ITGB1, ITGB5, ITGBL1, ITPR3, JADE2, JAKMIP1, JRK, KATNAL1, KCNC2, KCNIP3, KCNJ12, KCNK17, KCNRG, KHDRBS3, KIAA0408, KIF1C, KIRREL2, KLHDC4, KLRC3, KREMEN1, KRT10, KRT12, KRT71, KYNU, L3MBTL4, LAIR1, LAMA5, LAMB1, LAMC1, LGALSL, LGSN, LHFPL6, LHX6, LIG3, LIG4, LIMD1, LINGO1, LIPA, LMBR1, LMBRD2, LNPEP, LONRF3, LPCAT1, LRP10, LRP12, LRP3, LRP4, LRRC45, LUM, LY6E, LYZ, MAFB, MAGEA2, MAGEB6, MAGEF1, MAGI1, MAGI3, MAML3, MAP4, MAP4K2, MAPK1, MAPK6, MAPKBP1, MAPRE2, MARCKS, MAZ, MBIP, MBNL3, MC1R, MCF2, MCL1, MDFIC, ME2, MEAK7, MEX3B, MICU3, MID1, MINPP1, MIPOL1, MITF, MMAB, MMACHC, MMGT1, MMP15, MMRN1, MON1B, MORC4, MOXD1, MPC1, MPHOSPH6, MPP3, MRPL19, MSL3, MSRB1, MTA3, MTERF4, MTMR2, MTURN, MTUS1, MUC1, MYCL, MYCN, MYO1B, MYO1E, MYO5B, MYOF, MYRIP, N4BP2L2, NAB2, NALF2, NAP1L3, NAV2, NAV3, NCAM1, NCF1, NCF2, NCOA5, NCS1, NDFIP2, NDN, NDST2, NDUFA1, NDUFA10, NDUFA8, NEBL, NECTIN1, NEFM, NEIL1, NEU3, NFATC1, NFIX, NHLRC2, NIT2, NKD2, NLN, NLRP11, NOS2, NPTX2, NR0B1, NR2F2, NR2F6, NR4A1, NR4A2, NR4A3, NR6A1, NRBP2, NRP1, NTS, NUDT10, NUDT11, NUDT21, NUDT3, OAS1, OAS3, OGFOD1, OPLAH, ORC3, OSBPL1A, OSBPL3, OSBPL6, OTUD1, P2RY14, P2RY8, P4HA1, PAGE5, PAH, PAIP2, PAK2, PALM2AKAP2, PANK3, PAQR5, PAQR6, PARD3, PARD6G, PARP11, PARP8, PASD1, PBDC1, PCDHA1, PCDHA11, PCDHB11, PCDHB4, PCDHB5, PCDHB6, PCDHGA8, PCGF3, PCSK6, PCSK9, PCYOX1, PCYT1B, PCYT2, PDCD5, PDE6B, PDGFRA, PDIA2, PDK4, PER1, PES1, PFKFB3, PGAP1, PGLYRP4, PGR, PHC2, PHF6, PIERCE1, PIGQ, PIK3AP1, PIK3C3, PIK3R3, PINX1, PITPNC1, PJA1, PKIB, PLAC1, PLAU, PLAUR, PLCG1, PLCXD1, PLD1, PLEKHO1, PLPP3, PLXDC2, PLXND1, PNMA2, PNMA3, PNPLA4, POLE2, POMT2, PON2, POP1, POPDC1, POPDC3, PPA2, PPFIA3, PPP1CC, PPP1R16A, PPP1R3C, PPP1R9A, PPP2R3B, PPP2R5A, PRDM10, PRKAA2, PRKAR2B, PRKCA, PRKCB, PRKD3, PROCR, PROK2, PRPF18, PRPS1L1, PRRG1, PRRT3, PRSS1, PRXL2C, PTGS1, PTHLH, PTK2, PTMA, PTPN14, PTPRB, PTPRS, PTTG1, PVR, PWWP2B, PWWP3B, PXK, PXYLP1, PYCR3, QDPR, QPRT, RAB11FIP4, RAB20, RAB40B, RAB8B, RABL2B, RABL6, RAD51D, RAD54B, RAG2, RALGPS2, RAPH1, RASAL2, RB1, RBM28, RBM38, RBM43, RCSD1, RDH10, REEP2, REG1A, RELN, RFK, RFX2, RGP1, RGS13, RHAG, RHEX, RHOBTB1, RHOBTB3, RIDA, RNASE2, RNASET2, RNF141, RNF144A, RNF2, ROBO3, RPL29, RPS4Y1, RPUSD1, RTKN2, RTN4R, RWDD4, RXFP2, SACK1B, SAGE1, SAMSN1, SCAND3, SCARB1, SCG3, SCML2, SCN3A, SDR16C5, SDSL, SEC14L5, SEC16B, SELENOI, SELP, SEMA3A, SEMA3E, SEMA4C, SESTD1, SETD5, SF3B3, SFXN1, SGCZ, SGTB, SH3BP2, SH3BP4, SH3D19, SH3GL2, SH3GL3, SH3YL1, SHC1, SHTN1, SIGLEC6, SIRPA, SIRT4, SIX2, SKA2, SKP1, SLC23A1, SLC24A3, SLC25A12, SLC25A17, SLC25A23, SLC25A24, SLC25A27, SLC25A53, SLC2A4, SLC2A4RG, SLC2A5, SLC30A10, SLC31A2, SLC33A2, SLC35F3, SLC35F5, SLC35F6, SLC38A12, SLC45A3, SLC4A8, SLC6A13, SLC6A15, SLC7A8, SLCO3A1, SLCO4C1, SLCO5A1, SLITRK5, SMIM3, SMIM8, SMPD4, SMPDL3B, SMURF2, SNAI1, SNAI2, SNCA, SNTB1, SNTG1, SNURF, SOD2, SORD, SORL1, SOWAHA, SPA17, SPART, SPECC1, SPINK6, SPON1, SPP1, SPRR2B, SPRY1, SPRY4, SPRYD4, SPTB, SPTBN2, SRI, SRSF9, SSPN, ST3GAL1, ST8SIA4, STARD9, STAT3, STEAP1, STIM2, STK26, STK32C, STRN3, STX1A, STXBP4, STXBP6, STYX, SUGCT, SUPT20H, SV2B, SVIL, SYN2, SYNGR1, SYNM, SYTL2, TAAR2, TACC2, TAP1, TARP, TASOR, TBC1D12, TBC1D14, TBC1D16, TBC1D7, TBC1D8, TBX15, TBX19, TCAP, TCF12, TCF7L2, TCFL5, TCL1A, TDRD5, TDRD9, TEAD3, TEC, TENT5A, TEX14, TEX261, TFCP2L1, TFDP2, TFPI2, TGFB3, THAP4, THBD, THBS1, THRB, THTPA, TIGAR, TIMM21, TIMM44, TJP1, TM7SF2, TMA7, TMED6, TMED8, TMEFF1, TMEM107, TMEM123, TMEM141, TMEM97, TMPRSS15, TMSB4X, TMSB4Y, TNFAIP3, TNFRSF19, TNFRSF1A, TNKS2, TOMM40, TOR3A, TRAF3IP3, TRAF4, TREX2, TRHDE, TRIM14, TRIM29, TRIM37, TRMT11, TRMT61A, TRPS1, TRPV1, TSLIG3A, TSPOAP1, TSPYL1, TSPYL4, TTC8, TTK, TTN, TXN, TYROBP, TYSND1, UBE2E2, UBE2G1, UBQLN1, UEVLD, UGT8, USP13, USP46, USP53, USP9Y, VCF2, VCX, VCX2, VCX3A, VNN2, WDFY2, WDR18, WDR19, WDR62, WDR97, WDSUB1, WHRN, WIF1, WNT10B, WWTR1, XAF1, YAP1, YWHAB, YWHAQ, ZBTB10, ZBTB16, ZBTB2, ZBTB32, ZC3H15, ZCCHC24, ZCWPW1, ZDHHC11, ZDHHC17, ZFP28, ZFP42, ZFP91, ZFTRAF1, ZFX, ZFY, ZNF107, ZNF112, ZNF215, ZNF239, ZNF254, ZNF256, ZNF273, ZNF286A, ZNF343, ZNF425, ZNF503, ZNF532, ZNF565, ZNF613, ZNF618, ZNF623, ZNF655, ZNF71, ZNF92, ZNG1A, ZNRF1

Column: pone.0068601.s006.xlsx-Table_S5-Unnamed_2
Caption: of the upregulated genes were associated with chromatin assembly and organization (Tables S4 and **S5**)  Genes associated with chromatin assembly and organization.(XLSX)  Click here for additional data file
Genes (121): ADCYAP1, ADORA2A, ADRA2C, AFDN, AKAP13, ALS2, APP, ARHGEF12, ARHGEF18, ASPM, BMP2, BTK, CABLES2, CASP10, CASP3, CCL23, CCR5, CD80, CD86, CEBPB, CENPE, CENPV, CFLAR, CLN3, COLQ, CRB1, CTNNB1, CXCL10, CXCL11, DTNA, EFNB1, EFNB2, EREG, ESR2, FGF18, FGF2, FGFR4, GABRA2, GABRA5, GABRB3, GLI2, GLRA3, GRAP2, GRB2, H2AC11, H2AC15, H2BC13, H2BC14, H2BC15, H2BC17, H2BC21, H2BC3, H2BC5, H2BC9, H3-3A, H3C8, HAT1, HGF, HIPK1, HMGA1, HTR1F, HTR2C, IL1A, IL1B, IL6, KLF10, LNPEP, LYST, MAGED1, MAL, MAPK1, NAP1L3, NECTIN1, NET1, NLRP1, NPTX2, NRP1, NUDT3, PAH, PCDHB11, PCDHB4, PCDHB5, PCDHB6, PDGFC, PDGFD, PGR, PPFIA3, PPP1R13B, PRKCA, PTHLH, PTK2, PYCARD, RPL11, RPS3A, S100A6, SERINC3, SH3RF1, SIGLEC6, SNAI2, SNCA, SPRY1, STX1A, SYN2, TGM2, TICAM1, TIMP3, TNFRSF25, TNFSF10, TP53BP2, TP63, TRHDE, TRIO, TSPYL1, TSPYL4, TTN, TXN, VEGFA, VEGFC, WHRN, WWOX, ZMAT3
